Source: Rummagene, which extracts columns of genes from supplementary tables. Genes are given as human symbols even where the study used another organism, and not in the table's order.

Genes (15): ACTB CASP8 CD14 CRH CXCL10 IL1B MYD88 NFKB1 NFKBIA OAS1 PTGS2 PTX3 TLR2 TLR4 TNF
Column: fphys-09-01858.nxml--Gene
Caption: primers were designed based on the known Ovis aries and Bos taurus genomes (Table **1**)  Primers and probes used for qPCR analysis (all sequences 5′–3′)ACTBCASP8CD14CRHCXCL10IL1BMYD88NFKB1NFKBIAOAS1PTGS2PTX3TLR2TLR4TNF

Paper: PMC6330334
